Paper: PMC11995571
Gene lists read by software from the paper's tables and supplementary files (Rummagene). Names were converted to human gene symbols, whatever the organism studied; row order is not kept.

Column: 10194_2025_Article_1998.nxml-Table_1-Gene
Genes (7): CACNA1A SCN1A KCNK18 NOTCH3 CSNK1D ATP1A2 TREX1
